Paper: PMC2377436
Gene lists read by software from the paper's tables and supplementary files (Rummagene). Names were converted to human gene symbols, whatever the organism studied; row order is not kept.

Column: gkn153.nxml--Gene_ID
Caption: that we did not include in our comparison. The novel results are summarized in **Table 2**  Summary of intron loss and gain events detected by genome-wide applications of exalign, with gene ID, mouse and rat (where available, predicted genes are in italic) RefSeq IDs, and position of the lost/gained intron (with respect to the structure of the human gene, unless otherwise specified)Human intron lossesPTCD1PRDM10RPH3ACol25a1Col13a1Mouse (or rodent) intron lossesPPP2R5DLAMA2Rat intron lossesFDPSATG3MCM7MRPL2FLJ10081GNB2RPL5RRM2Rodent intron lossesOSGEPL1RPS2Human intron gainOVCH2Mouse intron gain (position w.r.t. mouse gene)MOSC1
Genes (16): ATG3 FDPS GNB2 LAMA2 MCM7 MRPL2 MTARC1 OSGEPL1 OVCH2 PPP2R5D PRDM10 PTCD1 RPH3A RPL5 RPS2 RRM2
